Paper: PMC7505012
Gene lists read by software from the paper's tables and supplementary files (Rummagene). Names were converted to human gene symbols, whatever the organism studied; row order is not kept.

Column: isb-13-isb200474.nxml--Cytokine_Cytokine_receptor
Caption: using only the limiting probeset. The selected cytokines and their receptors are presented in **Table 1**  List of the selected probesets related to the selected cytokines and their receptorsIL10IL10RAIL10RBIL18IL18R1IL18RAP
Genes (6): IL10RB IL18R1 IL18 IL10RA IL18RAP IL10
